Paper: PMC11033594
Gene lists read by software from the paper's tables and supplementary files (Rummagene). Names were converted to human gene symbols, whatever the organism studied; row order is not kept.

Column: BLOOD_BLD-2023-021423-mmc2.xlsx-Supplemental_Table4-Supplemental_Table4_Differential_expressed_genes_DEG_in_PD-L1-expressing_ATLL_cells_versus_PD-L1-null_ATLL_cells_from_scRNAseq_data
Genes (180): ABRACL, ACTB, ACTG1, AIRE, AK3, ALOX5AP, ANXA2, AQP3, ARHGDIB, ARPC1B, ARPC2, ARPC3, ARPC4, ATP5F1E, ATP5MC2, B2M, BLOC1S1, BRK1, BSG, CALM2, CALM3, CAP1, CAPZB, CD274, CD3D, CD3E, CD3G, CD52, CD63, CD74, CD99, CDC37, CDC42, CFL1, CHURC1, CLDND1, CLIC1, CNN2, CORO1A, COTL1, COX5B, COX6C, COX8A, CRIP1, CTSS, CYBA, DAZAP2, DOK2, EAPP, EEF1D, ETFB, FAU, FTH1, GABARAP, GAPDH, GMFG, GNG5, GNLY, GPSM3, GSTK1, H3-3A, H4C3, HINT1, HLA-B, HLA-DPA1, HLA-DPB1, HLA-DQA1, HLA-DQB1, HLA-DRA, HLA-DRB1, HLA-DRB5, HLA-E, HMGB1, HMGB2, HMGN2, IFITM1, IFITM2, IFITM3, IL2RG, IL32, IRF2BP2, ITGB1, ITGB2, ITM2B, ITM2C, JUNB, JUND, LAPTM5, LAT, LCP1, LDHB, LGALS1, LIME1, LSP1, LY6E, MAL, MT-ATP6, MT-CYB, MT-ND2, MT-ND3, MT-ND4, MT-ND4L, MT-ND5, MT2A, MYL12A, MYL12B, MYL6, NDUFB7, NDUFB9, NICOL1, NMB, NME2, NPC2, NR4A2, OCIAD2, PFN1, PPIA, PPIB, PPP1CA, PPP4R2, PRDX1, PSME1, PTMA, RAC2, RGS2, RHOA, RHOG, RNASEK, RPL10, RPL12, RPL13, RPL14, RPL18A, RPL3, RPL32, RPL34, RPL35, RPL35A, RPL36, RPL36A, RPL37, RPL38, RPL39, RPL41, RPL8, RPLP1, RPS12, RPS13, RPS16, RPS18, RPS21, RPS23, RPS25, RPS28, RPS3, S100A10, S100A11, S100A4, S100A6, SEC11A, SELL, SERF2, SERINC1, SH3BGRL3, SHISA5, SLC25A5, SMCHD1, SPINK2, STING1, SUMO2, TAGLN2, TMBIM6, TMEM50A, TMEM59, TMSB10, TOB1, TRAPPC1, TSPO, TXN, VIM

Column: BLOOD_BLD-2023-021423-mmc2.xlsx-Supplemental_Table5-Supplemental_Table5_Genes_downregulated_in_ST1_and_KK1_ATLL_cells_transduced_with_sgSTAT3_compared_to_ones_with_sgAAVS1
Genes (1319): ABCB9, ABCF3, ABHD11, ABHD18, ABHD3, ACAD10, ACAD11, ACADVL, ACD, ACLY, ACOX1, ACOXL, ACP1, ACSF2, ACSS2, ACTN4, ACVR2B, ADAM15, ADCK1, ADGRE1, ADGRE5, ADGRG1, ADGRV1, ADSL, ADSS1, AFG1L, AGAP4, AGPAT4, AHCYL2, AHI1, AHR, AIP, AIRIM, AKAP1, AKAP8, AKAP8L, AKAP9, AKNAD1, AKT1, ALDH4A1, ALDH8A1, ALG10, ALKBH7, AMDHD2, AMFR, AMMECR1, AMPD2, AMT, AMZ2, ANAPC15, ANAPC5, ANAPC7, ANKAR, ANKLE2, ANKRD30BL, ANKRD36C, ANKRD54, ANKS6, ANO6, ANP32E, ANTKMT, ANTXR2, AP2M1, AP2S1, AP5Z1, APEX2, ARAF, ARAP1, ARFGAP1, ARHGAP17, ARHGAP21, ARHGAP27, ARHGAP35, ARHGAP4, ARID3A, ARL5A, ARL6IP4, ARPC4-TTLL3, ARRB2, ASAH1, ASAP1, ASB1, ASCC2, ASH2L, ASPSCR1, ASTE1, ASXL1, ATG16L2, ATG2A, ATG4B, ATG7, ATOSB, ATP13A1, ATP2A1, ATP2A3, ATP2B1, ATP5F1B, ATP5F1C, ATP5F1D, ATP6V0A1, ATP6V0B, ATP6V0E2, ATP6V1H, ATP8B4, AVL9, B4GALT2, B4GALT3, BABAM1, BAD, BAG1, BAG5, BANP, BBIP1, BBS2, BBS7, BCAP29, BCAP31, BCAS4, BCAT2, BCKDK, BCL2L13, BCL3, BCL6, BCL9L, BECN1, BID, BIRC5, BIRC6, BLMH, BRCC3, BRD4, BRD8, BRF1, BSG, BTN2A2, BUD23, BUD31, C12orf57, C12orf60, C12orf75, C12orf76, C16orf95, C19orf25, C1R, C1RL, C6orf89, C9orf85, CABIN1, CAD, CALB1, CALM1, CALU, CAMK2D, CAMKK1, CAMTA2, CAND1, CAPRIN2, CARD19, CARHSP1, CASP6, CATSPER1, CCAR1, CCDC136, CCDC144A, CCDC183, CCDC24, CCDC28B, CCDC51, CCDC88B, CCDC90B, CCM2, CCNB1IP1, CCNC, CCNG1, CCNL2, CCNYL1, CCR10, CCT4, CD151, CD226, CD274, CD300C, CD82, CDH24, CDHR3, CDK1, CDK11B, CDK5RAP1, CDK5RAP3, CDK8, CDKL3, CDKN1A, CDON, CEMIP2, CENATAC, CENPU, CENPX, CEP120, CEP135, CEP162, CEP41, CEP57, CEP57L1, CEP89, CEPT1, CERS4, CFAP298, CFL1, CHADL, CHD7, CHEK2, CHMP2A, CHMP3, CHN2, CHST7, CIRBP, CIZ1, CLCN2, CLDN4, CLEC4F, CLK3, CLNS1A, CLPB, CLPP, CLSTN3, CMC2, CMIP, CMPK1, CMTM3, CMTM7, CNOT2, CNOT4, CNP, CNTROB, COA1, COASY, COL6A3, COLGALT1, COMMD4, COMMD5, COMMD9, COMT, COP1, COPS7A, CORO1A, COX5A, COX6B1, CPNE1, CRACR2B, CRBN, CRCP, CRELD2, CSRP1, CSTF1, CTBP2, CTC1, CTLA4, CTRL, CTTN, CUL2, CUL9, CXXC1, CXXC5, CYB5R5, CYBA, CYBC1, CYFIP2, CYP19A1, CYP20A1, D2HGDH, DCAF11, DCAF4, DCK, DCT, DCUN1D2, DCXR, DDX24, DDX39A, DDX41, DDX5, DDX6, DENND1A, DENND4B, DGAT1, DGKE, DHDDS, DHRS7B, DHX38, DIDO1, DIP2A, DIS3L2, DLG3, DLGAP4, DMPK, DNAJB14, DNAJB6, DNASE1L2, DNHD1, DNMT1, DNPEP, DOCK6, DOCK8, DOT1L, DPAGT1, DPM1, DUS2, DUS3L, DUS4L, DUSP22, DYM, EAF2, EBAG9, EBPL, ECE1, EDC3, EDRF1, EEF1E1, EEF1G, EEF2KMT, EFCAB12, EGR2, EHMT1, EIF2AK4, EIF2B2, EIF2B4, EIF3C, EIF3G, EIF3I, EIF4A1, EIF4G1, EIF4G2, EIF5A, EIF6, ELAC1, ELAC2, ELF1, ELF2, ELOB, ELOF1, ELP4, EMB, EMC9, EMG1, EMILIN1, EML1, EML2, EML3, EMP1, ENPP7, ENY2, EOLA1, EPG5, EPN2, ERBB2, ERCC6, ERGIC3, ERLIN2, ERO1A, ERVK3-1, ESF1, ETF1, ETFRF1, EVA1C, EVL, EXOC4, F11R, FAM117A, FAM131A, FAM135A, FAM186B, FAM228B, FAM234A, FAM78A, FAM89B, FANCA, FANCD2, FANCI, FAS, FASN, FASTKD2, FBL, FBRS, FBXO21, FBXO22, FBXO31, FBXO6, FBXW5, FBXW7, FBXW8, FCHSD2, FDFT1, FERMT3, FHAD1, FHIP1B, FHIP2B, FHOD1, FIBP, FIRRM, FIZ1, FKBP11, FKBP7, FLT3LG, FMO3, FNDC3A, FNDC3B, FRMD5, FRMD8, FSAF1, FSD1, FST, FTH1, FTSJ3, FXR1, GALE, GANC, GARIN1A, GARNL3, GAS6, GCH1, GDAP2, GDI2, GEMIN4, GFOD2, GFPT1, GGA1, GGA3, GLI1, GLIPR1L2, GLMN, GLMP, GLRX, GLUL, GMFG, GNAI2, GNB1L, GNB2, GNB5, GNE, GNG2, GOLGA2, GOLGA3, GORASP1, GOSR2, GPD1L, GPN1, GPN2, GPN3, GPR137, GPR85, GPS1, GPS2, GRAMD1B, GRHPR, GRIN2C, GRINA, GSTA4, GSTCD, GTF2H2, GTF3C2, GTPBP10, GUCD1, GYG1, GZMB, HABP4, HACL2, HAUS1, HAUS5, HAUS8, HAX1, HBS1L, HDAC10, HDAC4, HDDC3, HDGF, HDLBP, HEMK2, HERC1, HGS, HIF1A, HIP1R, HIPK2, HLX, HMGCL, HMGN1, HNF4A, HNMT, HNRNPC, HNRNPH3, HNRNPM, HOOK2, HOXB3, HOXB7, HPCAL1, HPRT1, HS2ST1, HSD17B1, HSD17B10, HSD17B11, HSD17B4, HSD17B6, HSD17B7, HSD3B7, HSF1, HSF4, HSPA8, HTRA2, HUS1, HUWE1, HYAL2, IARS1, IDS, IFT20, IFT22, IFT27, IFT38, IFT81, IKBKB, IKBKE, IL10, IL12RB2, IL17RE, IL1R2, IL1RAP, IL7, INHBC, INHBE, INKA2, INO80, INPP1, INPP5K, INTS11, IQGAP3, IREB2, IRF5, IST1, ITK, ITM2C, ITPKC, ITPR1, JAK3, JKAMP, JPT1, JPT2, KANSL2, KAT2A, KAT5, KDM4B, KDM4C, KDM5A, KDM6A, KDM7A, KGD4, KIAA0040, KIAA1191, KIF20A, KIF2A, KIFC3, KLC1, KLC4, KLF13, KLHDC1, KMT5B, KMT5C, KPNB1, KRABD3, KRABD5, KREMEN2, KSR1, LAMTOR1, LAMTOR4, LARS1, LCN10, LEPROTL1, LETMD1, LGALS8, LGALS9, LIAS, LIN9, LIPA, LMAN1, LMBR1, LMF1, LMF2, LMO7, LPCAT1, LRRC1, LRRC75A, LSG1, LSM14B, LSM5, LSM7, LSP1, LTBP4, LUC7L, LYRM1, LZTR1, MACROH2A1, MAGEA3, MAGEA6, MAIP1, MAML3, MAN1B1, MAN2C1, MAP1LC3B, MAP2K3, MAP3K12, MAP3K6, MAP4K2, MAP7D1, MAPK11, MAPK3, MAPK7, MAPK8IP1, MAPK8IP2, MAPKAP1, MARCHF2, MARK3, MATN1, MATR3, MBD1, MBOAT7, MCM10, MCTP1, MDH1B, ME2, MED12L, MED15, MED17, MED24, MED28, MEIS2, METRNL, METTL17, METTL21A, METTL23, METTL3, METTL8, MFGE8, MFHAS1, MGRN1, MIA3, MICOS13, MIDN, MIEF1, MINK1, MKNK2, MKRN1, MKS1, MLF2, MLPH, MLX, MLXIPL, MNAT1, MORF4L1, MORF4L2, MOV10, MPDU1, MPHOSPH9, MPRIP, MPZL3, MRPL18, MRPL2, MRPL43, MRPL52, MRPL55, MRPS23, MRTFA, MSI2, MSL1, MT1E, MTERF4, MTG1, MTHFD1L, MTHFD2, MTHFD2L, MTMR14, MTUS1, MTX1, MUS81, MVP, MXI1, MXRA8, MYBBP1A, MYD88, MYG1, MYNN, MYO15A, MYRFL, NAA16, NADK, NADSYN1, NAGK, NAP1L1, NAPA, NAPG, NAV3, NCALD, NCAPD2, NCEH1, NCKIPSD, NCLN, NDUFB5, NDUFV1, NECAP1, NEDD4L, NELFA, NEMF, NETO2, NEU3, NEURL4, NFKB1, NFKB2, NFXL1, NFYC, NIBAN2, NINJ2, NKIRAS1, NKX2-5, NLE1, NMB, NME3, NMRAL1, NOL11, NOL8, NOMO1, NOP58, NOS3, NPHP4, NPM3, NPRL3, NSMAF, NSRP1, NSUN5, NT5C3B, NUB1, NUBP2, NUDT14, NUP188, NUP50, NUTM2G, OARD1, OCEL1, OGFOD2, ORAI1, OS9, OSBPL10, OSBPL3, OSBPL6, OSGEP, OST4, OXR1, OXSR1, P3H1, P3H4, P4HB, PABIR3, PABPC4, PACC1, PACS1, PAFAH1B3, PAIP1, PALS2, PAM, PARP1, PARP2, PARP3, PARP9, PCBP2, PCK2, PCSK7, PCTP, PDE1C, PDHA1, PDIA5, PDLIM7, PDXK, PECR, PELI1, PELI3, PEMT, PEX11A, PEX19, PEX7, PFDN2, PFDN5, PGAP6, PGPEP1, PHAF1, PHF11, PHF21A, PHF8, PHKB, PHKG2, PHYKPL, PI4KA, PI4KB, PIDD1, PIF1, PIGA, PIGB, PIGO, PIGQ, PIGT, PIK3R5, PINX1, PIP4K2B, PITPNM1, PKP3, PLA2G2D, PLA2G6, PLEC, PLEKHH1, PLEKHH3, PLEKHM1, PLIN3, PLK3, PLXNB2, PMS1, POC5, POFUT2, POLD1, POLD3, POLR1B, POLR2B, POLR2F, POLR2J3, POLR3D, POLR3E, POMT1, POP4, POT1, POU2AF1, PPAT, PPHLN1, PPIE, PPM1D, PPOX, PPP1R12C, PPP1R13L, PPP1R16A, PPP1R26, PPP1R35, PPP1R3F, PPP2R5D, PPP5C, PRCP, PRKAR1A, PRKAR2A, PRKCSH, PRKD2, PRMT2, PRMT3, PRMT5, PRPF38B, PRPSAP2, PRR12, PRR13, PSMA5, PSMB10, PSMC4, PSMD10, PSMD13, PSMD2, PSMD4, PSME2, PSME3, PSME3IP1, PSRC1, PSTK, PTBP2, PTCD2, PTCH1, PTGER1, PTGER3, PTPA, PTPN11, PTPN22, PTPN7, PTPRC, PTRH1, PUF60, PUM1, PUM2, PUS1, PXN, PYCR1, PYCR2, PYM1, QRICH2, QSOX1, R3HDM1, R3HDM4, RAB2A, RAB2B, RAB43, RAB6A, RAB7A, RAB8A, RABAC1, RAD18, RAD51, RAD51B, RAD51C, RAD52, RAD54B, RALA, RALGDS, RAN, RANGAP1, RAP1B, RBBP4, RBFOX2, RBM17, RBM20, RBM34, RBM5, RBMX, RCC2, RCCD1, RDX, RECQL, RECQL4, RECQL5, REEP2, RELB, RELCH, RELL2, RER1, REXO2, RFC4, RFNG, RFXANK, RGL4, RHBDD1, RHD, RHOBTB2, RIGI, RINL, RIPK2, RIT1, RMP64, RNASET2, RNF111, RNF114, RNF126, RNF167, RNF181, RNF24, RNF32, RNF40, RNF7, RPAP2, RPAP3, RPGRIP1L, RPL10, RPL14, RPL17, RPL17-C18orf32, RPL23, RPL23A, RPL24, RPL27A, RPL3, RPL35A, RPL5, RPL7L1, RPS15, RPS15A, RPS17, RPS4X, RPS6KB2, RPUSD2, RRAS2, RRBP1, RREB1, RRP12, RSBN1, RSRC2, RTN4, RUBCN, RWDD2B, S100A10, SAFB, SAMD10, SAMD11, SAMD9L, SAP30BP, SAR1A, SATB1, SAXO6, SBNO2, SCARB1, SCLY, SCN3A, SCRN2, SCYL1, SDAD1, SDCBP, SDHD, SEC13, SEC16A, SEC24D, SEM1, SEMA4C, SEMA4F, SEPHS1, SEPSECS, SEPTIN2, SEPTIN9, SERBP1, SERP1, SERPINA1, SETD5, SETD6, SETDB1, SETDB2, SF3B6, SFN, SFXN3, SH3BP2, SIGMAR1, SIKE1, SIPA1, SIRT6, SIRT7, SKA3, SKAP1, SKIC8, SKP1, SLA2, SLAIN1, SLC12A2, SLC12A9, SLC25A16, SLC25A17, SLC25A19, SLC25A21, SLC25A22, SLC25A26, SLC25A35, SLC25A39, SLC2A3, SLC35B2, SLC35B4, SLC35F6, SLC38A10, SLC39A11, SLC39A14, SLC41A2, SLC44A2, SLC51A, SLC5A6, SLC66A2, SLC6A6, SLC7A6, SLC7A6OS, SLC8B1, SLC9D1, SMCO2, SMPD2, SMPD4, SMS, SMTN, SMURF2, SMYD3, SMYD5, SNAP47, SNRNP40, SNTB2, SNX10, SNX12, SNX24, SNX29, SOX15, SOX5, SP140, SPAG4, SPAG5, SPDYE5, SPG21, SPHK2, SPIRE2, SPON2, SPPL2A, SPRTN, SPTAN1, SQOR, SRA1, SRARP, SREBF2, SREK1, SRP9, SSB, SSBP3, SSR1, ST3GAL1, ST3GAL2, ST7L, STARD3, STARD7, STAT3, STAT5A, STAT6, STAU2, STC2, STIM2, STIMATE, STING1, STIP1, STK25, STRADA, STT3B, STUB1, STX10, STX18, STXBP2, SUMF2, SUPV3L1, SURF2, SURF4, SWI5, SYNE1, SYNGR2, TAF1A, TAF1D, TAF8, TAGAP, TAMM41, TANGO2, TAP2, TARBP2, TARDBP, TAX1BP1, TBC1D15, TBC1D17, TBC1D22A, TBC1D32, TBC1D8, TBC1D9B, TBCK, TBP, TBX19, TBX6, TCOF1, TCP11L1, TDP1, TECPR2, TEX264, TFB1M, TFE3, TFR2, TGFBR3L, TGM5, THAP3, THAP7, THOP1, THPO, THRAP3, TIE1, TIMCC, TIMM50, TIMMDC1, TINF2, TIPARP, TIRAP, TKFC, TLE3, TLN1, TM7SF2, TM7SF3, TM9SF1, TMCO6, TMEM130, TMEM14B, TMEM154, TMEM168, TMEM25, TMEM39A, TMEM40, TMEM64, TMEM79, TMEM81, TMEM94, TMUB2, TMX3, TNFAIP8, TNFRSF10B, TNFRSF14, TNIP1, TNK2, TNRC6C, TNS3, TOLLIP, TOMM40, TOMM40L, TOR3A, TP53I13, TP63, TPM3, TRABD, TRAF3, TRAF3IP3, TRAIP, TRAPPC14, TRAPPC3, TRIB3, TRIM3, TRIR, TRMT2A, TRMT2B, TROAP, TSPAN14, TSPAN3, TSSK6, TTC5, TTLL3, TUT4, TVP23B, TWF1, TXNL4B, U2AF1, U2SURP, UBA6, UBAP1, UBE2A, UBE2D3, UBE2E3, UBE2F, UBE2I, UBE2W, UBE3A, UBFD1, UBIAD1, UBR1, UBR7, UBXN6, UFSP1, UFSP2, UNC119B, UNC13D, UNC45A, UQCC1, UQCC5, UQCRC1, USF2, USP11, USP19, USP34, USP4, USP46, USP54, USP7, USP8, UTP23, VEGFA, VOPP1, VPS13C, VPS26B, VPS36, VPS39, WARS1, WASHC2A, WASHC3, WBP1, WDR13, WDR18, XPNPEP3, XRRA1, YIF1B, YIPF5, YWHAB, ZBTB17, ZBTB48, ZC3H11A, ZC3H14, ZC3HC1, ZDHHC16, ZDHHC4, ZFAT, ZFP41, ZFYVE1, ZFYVE16, ZFYVE19, ZFYVE28, ZHX1, ZMAT5, ZMIZ2, ZNF101, ZNF143, ZNF169, ZNF174, ZNF189, ZNF232, ZNF292, ZNF394, ZNF410, ZNF436, ZNF513, ZNF554, ZNF567, ZNF598, ZNF623, ZNF628, ZNF639, ZNF653, ZNF667, ZNF672, ZNF675, ZNF707, ZNF713, ZNF775, ZNF780A, ZNF787, ZNF91, ZNG1B, ZNG1C, ZSCAN25, ZSCAN29, ZSCAN30

Column: BLOOD_BLD-2023-021423-mmc2.xlsx-Supplemental_Table5-Unnamed_3
Genes (1357): ABCB9, ABCC1, ABCF3, ABHD11, ABHD18, ABHD3, ACACA, ACAD10, ACAD11, ACADVL, ACD, ACLY, ACOX1, ACOXL, ACP1, ACSF2, ACSS2, ACTN4, ACVR2B, ADAM15, ADCK1, ADGRE1, ADGRE5, ADGRG1, ADGRV1, ADI1, ADSL, ADSS1, AFG1L, AGAP4, AGPAT4, AHCYL2, AHI1, AHR, AIP, AIRIM, AKAP1, AKAP8, AKAP8L, AKAP9, AKNAD1, AKT1, ALDH4A1, ALDH8A1, ALG10, ALKBH7, AMDHD2, AMFR, AMMECR1, AMPD2, AMT, AMZ2, ANAPC15, ANAPC5, ANAPC7, ANKAR, ANKLE2, ANKRD30BL, ANKRD36C, ANKRD54, ANKS6, ANO6, ANP32E, ANTKMT, ANTXR2, AP2M1, AP2S1, AP5Z1, APBA2, APEX2, ARAF, ARAP1, ARFGAP1, ARHGAP17, ARHGAP21, ARHGAP27, ARHGAP35, ARHGAP4, ARID3A, ARL5A, ARL6IP4, ARPC4-TTLL3, ARRB2, ASAH1, ASAP1, ASB1, ASB3, ASCC2, ASH2L, ASPSCR1, ASTE1, ASXL1, ATF6B, ATG16L2, ATG2A, ATG4B, ATG7, ATOSB, ATP13A1, ATP2A1, ATP2A3, ATP2B1, ATP5F1B, ATP5F1C, ATP5F1D, ATP6V0A1, ATP6V0B, ATP6V0E2, ATP6V1H, ATP8B4, AVL9, B4GALT2, B4GALT3, BABAM1, BAD, BAG1, BAG5, BANP, BBIP1, BBS2, BBS7, BCAP29, BCAP31, BCAS4, BCAT2, BCKDK, BCL2L13, BCL3, BCL6, BCL9L, BECN1, BID, BIRC5, BIRC6, BLMH, BRCC3, BRD4, BRD8, BRF1, BSG, BTN2A2, BUD23, BUD31, C12orf57, C12orf60, C12orf75, C12orf76, C16orf95, C19orf25, C1R, C1RL, C6orf89, C9orf85, CABIN1, CAD, CALB1, CALM1, CALU, CAMK2D, CAMKK1, CAMTA2, CAND1, CAPRIN2, CARD19, CARHSP1, CASP6, CATSPER1, CCAR1, CCDC136, CCDC144A, CCDC183, CCDC24, CCDC28B, CCDC51, CCDC88B, CCDC90B, CCDC92, CCHCR1, CCM2, CCNB1IP1, CCNC, CCNG1, CCNL2, CCNYL1, CCR10, CCT4, CD151, CD226, CD274, CD300C, CD82, CDH24, CDHR3, CDK1, CDK11B, CDK5RAP1, CDK5RAP3, CDK8, CDKL3, CDKN1A, CDON, CEMIP2, CENATAC, CENPU, CENPX, CEP120, CEP135, CEP162, CEP41, CEP57, CEP57L1, CEP89, CEPT1, CERS4, CFAP298, CFL1, CHADL, CHD7, CHEK2, CHMP2A, CHMP3, CHN2, CHST7, CIRBP, CIZ1, CLCN2, CLDN4, CLEC4F, CLK3, CLN8, CLNS1A, CLPB, CLPP, CLPTM1L, CLSTN3, CMC2, CMIP, CMPK1, CMTM3, CMTM7, CNOT2, CNOT4, CNP, CNTROB, COA1, COASY, COL6A3, COLGALT1, COMMD4, COMMD5, COMMD9, COMT, COP1, COPS7A, CORO1A, CORO7, COX5A, COX6B1, CPNE1, CRACR2B, CRBN, CRCP, CRELD2, CSRP1, CSTF1, CTBP2, CTC1, CTLA4, CTRL, CTTN, CUL2, CUL9, CXXC1, CXXC5, CYB5R5, CYBA, CYBC1, CYFIP2, CYP19A1, CYP20A1, D2HGDH, DCAF11, DCAF4, DCAF5, DCK, DCT, DCUN1D2, DCXR, DDAH2, DDX24, DDX39A, DDX41, DDX5, DDX6, DENND1A, DENND4B, DGAT1, DGKE, DHDDS, DHRS7B, DHX38, DIDO1, DIP2A, DIS3L2, DLG3, DLGAP4, DMPK, DNAJB14, DNAJB6, DNASE1L2, DNHD1, DNMT1, DNPEP, DOCK6, DOCK8, DOT1L, DPAGT1, DPM1, DUS2, DUS3L, DUS4L, DUSP22, DYM, EAF2, EBAG9, EBPL, ECE1, EDC3, EDRF1, EEF1E1, EEF1G, EEF2KMT, EFCAB12, EGR2, EHMT1, EHMT2, EIF2AK4, EIF2B2, EIF2B4, EIF3C, EIF3G, EIF3I, EIF4A1, EIF4G1, EIF4G2, EIF5A, EIF6, ELAC1, ELAC2, ELF1, ELF2, ELOB, ELOF1, ELP4, EMB, EMC9, EMG1, EMILIN1, EML1, EML2, EML3, EMP1, ENPP7, ENY2, EOLA1, EPG5, EPN2, ERBB2, ERCC6, ERGIC3, ERLIN2, ERO1A, ERVK3-1, ESF1, ETF1, ETFRF1, EVA1C, EVL, EXOC4, F11R, FAM117A, FAM131A, FAM135A, FAM186B, FAM228B, FAM234A, FAM78A, FAM89B, FANCA, FANCD2, FANCI, FAS, FASN, FASTKD2, FBL, FBRS, FBXO21, FBXO22, FBXO31, FBXO6, FBXW5, FBXW7, FBXW8, FCHSD2, FDFT1, FERMT3, FHAD1, FHIP1B, FHIP2B, FHOD1, FIBP, FIRRM, FIZ1, FKBP11, FKBP7, FLOT1, FLT3LG, FMO3, FNDC3A, FNDC3B, FRMD5, FRMD8, FSAF1, FSD1, FST, FTH1, FTSJ3, FXR1, GALE, GANC, GARIN1A, GARNL3, GAS6, GCH1, GDAP2, GDI2, GEMIN4, GFOD2, GFPT1, GFUS, GGA1, GGA3, GLI1, GLIPR1L2, GLMN, GLMP, GLRX, GLUL, GMFG, GNAI2, GNB1L, GNB2, GNB5, GNE, GNG2, GNL1, GOLGA2, GOLGA3, GORASP1, GOSR2, GPD1L, GPN1, GPN2, GPN3, GPR137, GPR85, GPS1, GPS2, GRAMD1B, GRHPR, GRIN2C, GRINA, GSTA4, GSTCD, GTF2H2, GTF3C2, GTPBP10, GUCD1, GYG1, GZMB, HABP4, HACL2, HAUS1, HAUS5, HAUS8, HAX1, HBS1L, HDAC10, HDAC4, HDDC3, HDGF, HDLBP, HEMK2, HERC1, HGS, HIF1A, HIP1R, HIPK2, HLA-DMA, HLA-DPA1, HLA-DRA, HLX, HMGCL, HMGN1, HNF4A, HNMT, HNRNPC, HNRNPH3, HNRNPM, HOOK2, HOXB3, HOXB7, HPCAL1, HPRT1, HRAS, HS2ST1, HSD17B1, HSD17B10, HSD17B11, HSD17B4, HSD17B6, HSD17B7, HSD3B7, HSF1, HSF4, HSPA8, HTRA2, HUS1, HUWE1, HYAL2, IARS1, IDS, IFT20, IFT22, IFT27, IFT38, IFT81, IKBKB, IKBKE, IL10, IL12RB2, IL17RE, IL1R2, IL1RAP, IL7, INHBC, INHBE, INKA2, INO80, INPP1, INPP5K, INTS11, IQGAP3, IREB2, IRF5, IST1, ITK, ITM2C, ITPKC, ITPR1, JAK3, JKAMP, JPT1, JPT2, KANSL2, KAT2A, KAT5, KDM4B, KDM4C, KDM5A, KDM6A, KDM7A, KGD4, KIAA0040, KIAA1191, KIF20A, KIF2A, KIFC3, KIR2DL4, KLC1, KLC4, KLF13, KLHDC1, KLHL23, KMT5B, KMT5C, KPNB1, KRABD3, KRABD5, KREMEN2, KSR1, LAIR1, LAMTOR1, LAMTOR4, LARS1, LCN10, LEPROTL1, LETMD1, LGALS8, LGALS9, LIAS, LIN9, LIPA, LMAN1, LMBR1, LMF1, LMF2, LMO7, LPCAT1, LRRC1, LRRC75A, LSG1, LSM14A, LSM14B, LSM5, LSM7, LSP1, LTBP4, LUC7L, LYRM1, LZTR1, MACROH2A1, MAGEA3, MAGEA6, MAIP1, MAML3, MAN1B1, MAN2C1, MAP1LC3B, MAP2K3, MAP3K12, MAP3K6, MAP4K2, MAP7D1, MAPK11, MAPK3, MAPK7, MAPK8IP1, MAPK8IP2, MAPKAP1, MARCHF2, MARF1, MARK3, MATN1, MATR3, MBD1, MBOAT7, MCM10, MCTP1, MDH1B, ME2, MED12L, MED15, MED17, MED24, MED28, MEF2B, MEIS2, METRNL, METTL17, METTL21A, METTL23, METTL3, METTL8, MFGE8, MFHAS1, MGRN1, MIA3, MICA, MICOS13, MIDN, MIEF1, MINK1, MKNK2, MKRN1, MKS1, MLF2, MLPH, MLX, MLXIPL, MNAT1, MORF4L1, MORF4L2, MOV10, MPDU1, MPHOSPH9, MPRIP, MPZL3, MRPL18, MRPL2, MRPL43, MRPL52, MRPL55, MRPS23, MRTFA, MSH5, MSI2, MSL1, MT1E, MTERF4, MTG1, MTHFD1L, MTHFD2, MTHFD2L, MTMR14, MTUS1, MTX1, MUS81, MVP, MXI1, MXRA8, MYBBP1A, MYD88, MYG1, MYNN, MYO15A, MYOM2, MYRFL, NAA16, NADK, NADSYN1, NAGK, NAP1L1, NAPA, NAPG, NAV3, NCALD, NCAPD2, NCEH1, NCKIPSD, NCLN, NDUFB5, NDUFV1, NECAP1, NEDD4L, NELFA, NEMF, NETO2, NEU3, NEURL4, NFKB1, NFKB2, NFXL1, NFYC, NIBAN2, NINJ2, NKIRAS1, NKX2-5, NLE1, NMB, NME3, NMRAL1, NOL11, NOL8, NOMO1, NOP58, NOS3, NPHP4, NPM3, NPRL3, NSMAF, NSRP1, NSUN5, NT5C3B, NUB1, NUBP2, NUDT14, NUP188, NUP50, NUTM2G, OARD1, OCEL1, OGFOD2, ORAI1, OS9, OSBPL10, OSBPL3, OSBPL6, OSGEP, OST4, OXR1, OXSR1, P3H1, P3H4, P4HB, PABIR3, PABPC4, PACC1, PACS1, PAFAH1B3, PAIP1, PAM, PARP1, PARP2, PARP3, PARP9, PCBP2, PCK2, PCSK7, PCTP, PDE1C, PDHA1, PDIA5, PDLIM7, PDXK, PECR, PELI1, PELI3, PEMT, PEX11A, PEX19, PEX7, PFDN2, PFDN5, PGAP6, PGPEP1, PHAF1, PHF11, PHF21A, PHF8, PHKB, PHKG2, PHYKPL, PI4KA, PI4KB, PIDD1, PIF1, PIGA, PIGB, PIGO, PIGQ, PIGT, PIK3R5, PINX1, PIP4K2B, PITPNM1, PKP3, PLA2G2D, PLA2G6, PLEC, PLEKHH1, PLEKHH3, PLEKHM1, PLIN3, PLK3, PLXNB2, PMS1, POC5, POFUT2, POLD1, POLD3, POLR1B, POLR2B, POLR2F, POLR2J3, POLR3D, POLR3E, POMT1, POP4, POT1, POU2AF1, PPAT, PPHLN1, PPIE, PPM1D, PPOX, PPP1R12C, PPP1R13L, PPP1R16A, PPP1R26, PPP1R35, PPP1R3F, PPP2R5D, PPP5C, PRCP, PRKAR1A, PRKAR2A, PRKCSH, PRKD2, PRMT2, PRMT3, PRMT5, PRPF38B, PRPSAP2, PRR12, PRR13, PSMA5, PSMB10, PSMC4, PSMD10, PSMD13, PSMD2, PSMD4, PSME2, PSME3, PSME3IP1, PSRC1, PSTK, PTBP2, PTCD2, PTCH1, PTGER1, PTGER3, PTPA, PTPN11, PTPN22, PTPN7, PTPRC, PTRH1, PUF60, PUM1, PUM2, PUS1, PXN, PYCR1, PYCR2, PYM1, QRICH2, QSOX1, R3HDM1, R3HDM4, RAB2A, RAB2B, RAB43, RAB6A, RAB7A, RAB8A, RABAC1, RAD18, RAD51, RAD51B, RAD51C, RAD52, RAD54B, RALA, RALGDS, RAN, RANGAP1, RAP1B, RBBP4, RBFOX2, RBM17, RBM20, RBM34, RBM5, RBMX, RCC2, RCCD1, RDX, RECQL, RECQL4, RECQL5, REEP2, RELB, RELCH, RELL2, RER1, REXO2, RFC4, RFNG, RFXANK, RGL4, RHBDD1, RHD, RHOBTB2, RIGI, RINL, RIPK2, RIT1, RMP64, RNASET2, RNF111, RNF114, RNF126, RNF167, RNF181, RNF24, RNF32, RNF40, RNF7, RPAP2, RPAP3, RPGRIP1L, RPL10, RPL14, RPL17, RPL17-C18orf32, RPL23, RPL23A, RPL24, RPL27A, RPL3, RPL35A, RPL5, RPL7L1, RPS15, RPS15A, RPS17, RPS4X, RPS6KB2, RPUSD2, RRAS2, RRBP1, RREB1, RRP12, RSBN1, RSRC2, RTN4, RUBCN, RWDD2B, RXRB, S100A10, SAFB, SAMD10, SAMD11, SAMD9L, SAP30BP, SAR1A, SATB1, SAXO6, SBNO2, SCARB1, SCLY, SCN3A, SCRN2, SCYL1, SDAD1, SDCBP, SDHD, SEC13, SEC16A, SEC24D, SEM1, SEMA4C, SEMA4F, SEPHS1, SEPSECS, SEPTIN9, SERBP1, SERP1, SERPINA1, SETD5, SETD6, SETDB1, SETDB2, SF3B6, SFN, SFXN3, SH3BP2, SIGMAR1, SIKE1, SINHCAF, SIPA1, SIRT6, SIRT7, SKA3, SKAP1, SKIC8, SKP1, SLA2, SLAIN1, SLC12A2, SLC12A9, SLC25A16, SLC25A17, SLC25A19, SLC25A21, SLC25A22, SLC25A26, SLC25A35, SLC25A39, SLC27A3, SLC2A3, SLC35B2, SLC35B4, SLC35F6, SLC38A10, SLC39A11, SLC39A14, SLC41A2, SLC44A2, SLC51A, SLC5A6, SLC66A2, SLC67A1, SLC6A6, SLC7A6, SLC7A6OS, SLC8B1, SLC9D1, SMCO2, SMPD2, SMPD4, SMS, SMTN, SMURF2, SMYD3, SMYD5, SNAP47, SNRNP40, SNTB2, SNX10, SNX12, SNX24, SNX29, SOX15, SOX5, SP140, SPAG4, SPAG5, SPDYE5, SPG21, SPHK2, SPIRE2, SPON2, SPPL2A, SPRTN, SPTAN1, SQOR, SRA1, SRARP, SREBF2, SREK1, SRP9, SSB, SSBP3, SSR1, ST3GAL1, ST3GAL2, ST7L, STARD3, STARD7, STAT3, STAT5A, STAT6, STAU2, STC2, STIM2, STIMATE, STING1, STIP1, STK25, STRADA, STT3B, STUB1, STX10, STX18, STXBP2, SUMF2, SUPV3L1, SURF2, SURF4, SWI5, SYNE1, SYNGAP1, SYNGR2, TAF1A, TAF1D, TAF8, TAGAP, TAMM41, TANGO2, TAP2, TARBP2, TARDBP, TAX1BP1, TBC1D15, TBC1D17, TBC1D22A, TBC1D32, TBC1D3I, TBC1D8, TBC1D9B, TBCK, TBP, TBX19, TBX6, TCOF1, TCP11L1, TDP1, TECPR2, TEX264, TFB1M, TFE3, TFPT, TFR2, TGFBR3L, TGM5, THAP3, THAP7, THOP1, THPO, THRAP3, TIE1, TIMCC, TIMM50, TIMMDC1, TINF2, TIPARP, TIRAP, TKFC, TLE3, TLN1, TM7SF2, TM7SF3, TM9SF1, TMCO6, TMEM130, TMEM14B, TMEM154, TMEM168, TMEM25, TMEM39A, TMEM40, TMEM64, TMEM79, TMEM81, TMEM94, TMUB2, TMX3, TNFAIP8, TNFRSF10B, TNFRSF14, TNIP1, TNK2, TNRC6C, TNS3, TOLLIP, TOMM40, TOMM40L, TOR3A, TP53I13, TP63, TPM3, TRABD, TRAF3, TRAF3IP3, TRAIP, TRAPPC14, TRAPPC3, TRIB3, TRIM3, TRIR, TRMT2A, TRMT2B, TROAP, TSPAN14, TSPAN3, TSSK6, TTC34, TTC5, TTLL3, TUT4, TVP23B, TWF1, TXNL4B, U2AF1, U2SURP, UBA6, UBAP1, UBE2A, UBE2D3, UBE2E3, UBE2F, UBE2I, UBE2W, UBE3A, UBFD1, UBIAD1, UBR1, UBR7, UBXN6, UFSP1, UFSP2, UNC119B, UNC13D, UNC45A, UQCC1, UQCC5, UQCRC1, USF2, USP11, USP19, USP34, USP4, USP46, USP54, USP7, USP8, UTP23, VARS1, VEGFA, VOPP1, VPS13C, VPS26B, VPS36, VPS39, VPS52, WARS1, WASHC2A, WASHC3, WBP1, WDR13, WDR18, WDR46, XPNPEP3, XRRA1, YIF1B, YIPF5, YWHAB, ZBTB17, ZBTB48, ZC3H11A, ZC3H14, ZC3HC1, ZDHHC16, ZDHHC4, ZFAT, ZFP41, ZFYVE1, ZFYVE16, ZFYVE19, ZFYVE28, ZHX1, ZMAT5, ZMIZ2, ZNF101, ZNF143, ZNF169, ZNF174, ZNF189, ZNF232, ZNF292, ZNF394, ZNF410, ZNF436, ZNF513, ZNF554, ZNF567, ZNF598, ZNF623, ZNF628, ZNF639, ZNF653, ZNF667, ZNF672, ZNF675, ZNF707, ZNF713, ZNF775, ZNF780A, ZNF787, ZNF91, ZNG1B, ZSCAN25, ZSCAN29, ZSCAN30
